Paper: PMC12379239
Gene lists read by software from the paper's tables and supplementary files (Rummagene). Names were converted to human gene symbols, whatever the organism studied; row order is not kept.

Column: 41419_2025_7974_MOESM6_ESM.docx-3-Table_S4_The_interacted_protein_candidates_of_LINC01711_detected_by_LS_MS
Genes (351): A2M, AARS1, ACTG1, AHNAK, AHSG, AIFM1, AK1, AKR1B1, ALB, ALDH9A1, AMBN, ANXA1, ANXA11, ANXA6, AP3M2, APEH, APEX1, APOL2, APRT, ARHGAP1, ARHGEF11, ARPC1B, ARPC5, ATP2A2, ATP5F1D, ATP5ME, ATP6V1B2, ATP6V1E1, ATXN2, BASP1, BCAP31, BGN, BSN, BTBD7, BUD31, CALD1, CALML5, CALU, CAMKK2, CANX, CAP1, CAPZB, CARS1, CAST, CAT, CAV1, CAVIN1, CCDC15, CCDC191, CCDC50, CCT3, CCT4, CCT7, CD151, CD44, CEP170, CFL2, CHCHD3, CKAP4, CLPTM1, CLTA, CLTB, CLTC, CMTM6, CNBP, CNOT12, COL1A1, COPA, COPZ1, CPNE1, CRK, CS, CSE1L, CSF2RB, CSRP2, CTNNB1, CTTN, CYGB, DARS1, DHX9, DLD, DNAJA1, DPYSL2, DSG3, DYNC1H1, EBF2, EDF1, EEA1, EEF2, EIF2S1, EIF3D, EIF3I, EIF3L, EIF3M, EIF4A1, EIF4EBP1, EIF4G2, EMD, ENG, ENO1, ENO2, EPB41L2, EPB41L3, EPRS1, ERGIC1, ERO1A, EXOSC7, FABP5, FARSB, FASN, FGA, FGF18, FGFR1, FGG, FKBP3, FKBP4, FLNC, FSCN1, FXR1, G6PD, GANAB, GEN1, GET4, GFUS, GLRX3, GLS, GNG12, GOLT1B, GPD2, GRB2, GSN, H2AJ, HADHA, HDGF, HDLBP, HIBADH, HLA-A, HM13, HNRNPA0, HNRNPM, HSPD1, HTRA2, HUWE1, IGF2BP2, IGF2R, IKBIP, INTS10, ITGB1, KARS1, KCNC1, KHSRP, KPNA3, KPNA4, KPNB1, KRT1, KRT10, KRT2, KRT85, KRT9, LASP1, LDHA, LDHB, LETM1, LGALS1, LMAN2, LMNA, LRP1, LRRC59, LRRFIP1, MAGEB6, MAGED2, MAP4, MAPK1, MAPK3, MARCKS, MARCKSL1, MDH2, MIF, MLNR, MTDH, MVP, MYDGF, MYH10, MYH9, MYOF, NAGK, NAP1L1, NAP1L4, NCEH1, NCLN, NDUFB11, NDUFS1, NECTIN2, NHERF1, NHERF2, NPC2, NPLOC4, NPM1, NPM3, NRBP1, NT5E, NUCB1, NUCLEOLIN, NUDCD1, P3H3, P4HB, PALM2AKAP2, PARP1, PCBP2, PCMT1, PDIA6, PEA15, PFN1, PGM1, PGP, PHB2, PLEC, PLOD1, PLOD2, PLS3, PPP4C, PRMT5, PSMB6, PSMB7, PSMC3, PSMC4, PSMD1, PSMD11, PSME2, PXN, QDPR, RAB21, RAB5C, RACK1, RAN, RAP1GDS1, RAVER1, RBM3, RBX1, RCN3, RCOR1, RNH1, RPAP3, RPL13, RPL13A, RPL15, RPL18A, RPL19, RPL22, RPL28, RPL29, RPL30, RPL34, RPL7, RPL7A, RPN1, RPS11, RPS14, RPS16, RPS18, RPS21, RPS24, RPS28, RPS3, RPS3A, RRBP1, RUVBL1, S100A16, S100A6, SDHA, SEC16A, SEC24D, SEC61B, SEPTIN7, SERPINH1, SF1, SF3B4, SFN, SHF, SHROOM3, SIN3B, SLC1A5, SLC3A1, SLC4A1, SMTN, SNAP29, SND1, SNRPD2, SNRPF, SNU13, SNX12, SNX3, SPCS2, SPTAN1, SPTBN1, SSR3, STMN2, STOM, SUGT1, TAF15, TAGLN, TAGLN2, TALDO1, TBC1D15, TBCA, TBCB, TCP1, TIA1, TIAL1, TIMM8B, TLN1, TMEM258, TMEM43, TOR1AIP1, TPBG, TPM1, TRIM25, TRIM28, TRPV2, TTLL11, TTN, TUBB6, TXN, TXNRD1, U2AF2, UAP1, UBE2K, UBE2V1, UNC79, UQCRC1, USH2A, USP14, USP5, VAPB, VARS1, VASP, VAT1, VCP, XRCC6, YARS1, YTHDF3, YWHAG, YWHAH, YWHAQ, YWHAZ, ZC3HAV1, ZMPSTE24, ZNF541, ZNF577, ZNF629, ZYX
